Paper: PMC7319159
Source: Rummagene, which extracts columns of genes from supplementary tables. Genes are given as human symbols even where the study used another organism, and not in the table's order.

Column: ECE3-10-6020-s002.docx-1-Gene_name
Caption: (NCBI) BLAST v.2.6.0+ (Camacho et al., 2009) for protein‐coding regions of each species (Table **S1**)  Table S1‐S52  Click here for additional data file
Genes (89): ABCC2, ADPGK, ALAD, AMPD1, APTX, ATF6B, BDH1, BLVRA, C3orf38, C4BPA, CCDC30, CCDC68, CD36, CDH1, CFAP206, CHST4, CIITA, COX4I1, CSF3, DBF4, DCLRE1A, DZANK1, EDNRA, EHHADH, ELOVL4, ENPEP, ERC1, ETV4, FAM234B, FANCD2, FAT2, FBXL18, FBXO48, FGG, FOS, FRRS1, GTPBP1, HIVEP2, HSD17B12, IKBKB, IL13RA1, IL17A, IL20, INTS8, IZUMO3, KHDRBS1, KIF18A, KRT23, LRP2, LRRN4, LSG1, LYAR, MAB21L3, MAP3K5, MED28, METTL16, MYO19, NECTIN2, NEDD4, NUCLEOLIN, OTOA, PAK1IP1, PLA2G3, POLK, PTPDC1, RAD9B, RAPGEF4, SFI1, SIGLEC1, SLC10A2, SLC26A3, SNX31, SPPL2A, SUSD1, SWT1, TASOR2, TFE3, THBS1, TKFC, TOR1AIP1, TSPAN8, TXLNB, UIMC1, WRNIP1, XDH, YAE1, ZBTB24, ZFYVE26, ZNF451

Column: ECE3-10-6020-s002.docx-1-Ensembl_ID
Caption: (NCBI) BLAST v.2.6.0+ (Camacho et al., 2009) for protein‐coding regions of each species (Table **S1**)  Table S1‐S52  Click here for additional data file
Genes (89): ABCC2, ADPGK, ALAD, AMPD1, APTX, BDH1, BLVRA, C3orf38, C4BPA, CCDC30, CCDC68, CD36, CDH1, CFAP206, CHST4, CIITA, COX4I1, CSF3, DBF4, DCLRE1A, DZANK1, EDNRA, EHHADH, ELOVL4, ENPEP, ERC1, ETV4, FAM234B, FANCD2, FAT2, FBXL18, FBXO48, FGG, FOS, FRRS1, GARS1, GTPBP1, HIVEP2, HSD17B12, IKBKB, IL13RA1, IL17A, IL20, INTS8, IZUMO3, KHDRBS1, KIF18A, KRT23, LRP2, LRRN4, LSG1, LYAR, MAB21L3, MAP3K5, MED28, METTL16, MYO19, NECTIN2, NEDD4, NUCLEOLIN, OTOA, PAK1IP1, PLA2G3, POLK, PTPDC1, RAD9B, RAPGEF4, SFI1, SIGLEC1, SLC10A2, SLC26A3, SNX31, SPPL2A, SUSD1, SWT1, TASOR2, TFE3, THBS1, TKFC, TOR1AIP1, TSPAN8, TXLNB, UIMC1, WRNIP1, XDH, YAE1, ZBTB24, ZFYVE26, ZNF451

Column: ECE3-10-6020-s002.docx-2-Gene_name
Caption: (NCBI) BLAST v.2.6.0+ (Camacho et al., 2009) for protein‐coding regions of each species (Table **S1**)  Table S1‐S52  Click here for additional data file
Genes (7): CDC14A, CPNE3, ITGB1BP1, LARP7, PDK4, PRRC2C, RBP2

Column: ECE3-10-6020-s002.docx-3-Gene_name
Caption: (NCBI) BLAST v.2.6.0+ (Camacho et al., 2009) for protein‐coding regions of each species (Table **S1**)  Table S1‐S52  Click here for additional data file
Genes (35): AMN1, ANAPC1, ATP1A1, BTBD8, CCNE1, CD40LG, CEP63, DIPK2B, DNER, DPYD, EIF2AK1, ELMO2, ERP44, FASTKD2, GORASP2, GPCPD1, GTF3C3, KAZN, MAP3K3, MUSK, NCDN, NUDT5, PPM1A, PPME1, RALGAPA1, RPAP3, SAMSN1, SENP5, SLC26A11, SLX4IP, SMARCA2, SNAPC3, TLR7, TMCC1, WBP1L

Column: ECE3-10-6020-s002.docx-4-Gene_name
Caption: (NCBI) BLAST v.2.6.0+ (Camacho et al., 2009) for protein‐coding regions of each species (Table **S1**)  Table S1‐S52  Click here for additional data file
Genes (14): CSTF2, EIF2B5, FAH, LONRF1, N4BP2, NFE2L2, PARPBP, RAG1, SLC39A8, SP3, TAF4B, TBCK, TMT1A, WDR59

Column: ECE3-10-6020-s002.docx-5-Gene_name
Caption: (NCBI) BLAST v.2.6.0+ (Camacho et al., 2009) for protein‐coding regions of each species (Table **S1**)  Table S1‐S52  Click here for additional data file
Genes (11): C1GALT1, CDC14A, CPNE3, LARP7, NR2E1, PDK4, PRRC2C, RBP2, RSBN1L, TMEM100, TSLIG2

Column: ECE3-10-6020-s002.docx-6-Gene_name
Caption: (NCBI) BLAST v.2.6.0+ (Camacho et al., 2009) for protein‐coding regions of each species (Table **S1**)  Table S1‐S52  Click here for additional data file
Genes (45): AMN1, ANAPC1, ATP1A1, BTBD8, CCNE1, CD40LG, CEP63, CNP, DIPK2B, DNER, DPYD, EIF2A, EIF2AK1, ELMO2, ERP44, GORASP2, GPCPD1, GTF3C3, IFT74, ITGB5, KAZN, LSM14A, MAP3K3, MARCHF8, MUSK, NCDN, NYAP2, PLXNA2, PPM1A, PPME1, RALGAPA1, RPAP3, SAMSN1, SENP5, SERINC2, SLC26A11, SLX4IP, SMARCA2, SNAPC3, TLR7, TMCC1, TRAPPC11, TRIM36, VASH1, WBP1L

Column: ECE3-10-6020-s002.docx-7-Gene_name
Caption: (NCBI) BLAST v.2.6.0+ (Camacho et al., 2009) for protein‐coding regions of each species (Table **S1**)  Table S1‐S52  Click here for additional data file
Genes (62): ABCC6, ACAT2, ACBD3, ADA, ADAMTSL3, ADGRD2, ADGRV1, ANAPC16, ARHGAP21, BAIAP2L1, BICRAL, BRCA2, C1D, C2orf69, CBR4, CCDC125, CD109, CEP15, CRACDL, DTX4, DYNC1H1, EIF2AK1, EPB41, F13A1, F5, FREM1, FTCD, GLS, GPATCH1, GRM2, HSD17B4, ITGA8, ITGB6, IYD, KIAA1143, KIF18A, KLHL5, MFSD2B, MYOM1, NEO1, NOX3, NOX4, OLFM3, ORAI2, P4HA2, PALMD, PCNX1, PDZK1IP1, PRDM5, PSMD1, PTAFR, PTPRO, RCBTB2, RFWD3, RPF2, SHCBP1, SOD1, STYK1, TBC1D1, UBLCP1, USP4, VEPH1

Column: ECE3-10-6020-s002.docx-8-Gene_name
Caption: (NCBI) BLAST v.2.6.0+ (Camacho et al., 2009) for protein‐coding regions of each species (Table **S1**)  Table S1‐S52  Click here for additional data file
Genes (41): ADGRG6, AKR1A1, ARL6IP5, BAIAP2L1, C7, C8A, CARF, CEP162, CPAMD8, CWH43, DHX29, ELK3, ERCC6, GAN, GPR137B, GRM3, HMGCR, IL21R, LIPT1, MGRN1, MKRN1, MORC3, MTRFR, NFATC3, PALM2AKAP2, PLOD2, POLR3E, RAB3IL1, REPS2, RHOT1, RPAP1, SCYL2, SERAC1, SLC16A4, SLC35A1, SLC37A3, SORCS2, SOX6, TYRO3, WDR75, WDTC1

Column: ECE3-10-6020-s002.docx-9-Gene_name
Caption: (NCBI) BLAST v.2.6.0+ (Camacho et al., 2009) for protein‐coding regions of each species (Table **S1**)  Table S1‐S52  Click here for additional data file
Genes (19): ABCC5, AQP9, BRCA2, CCDC127, CRACDL, CWH43, EIF4H, EXOC3, GALC, GMPR, KIF6, LRCH1, MGP, MIOS, PDGFB, RELL1, SCAMP2, SFMBT1, TCF3
